Paper: PMC6028859
Source: Rummagene, which extracts columns of genes from supplementary tables. Genes are given as human symbols even where the study used another organism, and not in the table's order.

Column: 10856_2018_6113_MOESM1_ESM.docx-0-Gene
Caption: Supplemental Information
Genes (10): ITGA5, VCL, NT5E, SOX9, GAPDH, ENG, TNS1, THY1, RUNX2, PPARG
